Gene lists read by software from the paper's tables and supplementary files (Rummagene). Names were converted to human gene symbols, whatever the organism studied; row order is not kept.

Genes (49): ITGB8 SELP SERPINB2 TNFAIP1 PRSS54 MMP14 THSD7A IL31RA CXCL1 PLAUR CXCL2 TNFRSF19 CSF1 ITGA10 NFKB2 VASH1 SELE IL6 CXCL3 NFKBIA TIMP3 PROCR THSD1 BIRC3 SERPINA5 TF IFI6 ICAM1 PLAT IRAK3 SOD2 RTP4 TNIP1 NFKBIE ITGAV THBS3 TFPI2 PLAU IL33R CCL2 IL4R NFKBIZ IL1A ITGA2 IL7R INHBE TNFRSF1B IL21R VCAM1
Column: Table_11.XLSX-Heatmap_Bos_taurus-NAME
Caption: list of B. taurus genes that are included in the figure is available in **Supplementary Table 11**  Complete list of the abundance of the expression data from B. taurus genes included in Figure 1A  Click here for additional data file

Genes (433): ADRA2B CCDC3 PRSS54 CHST1 DRD1 NYNRIN PTGIS STRA6 HACD4 EPB42 PTX3 GJB1 ESAM SELE BASP1 CD46 ENC1 MTMR7 CHP1 YOD1 TNFRSF1B PCK2 ENO2 ZNF521 NIBAN1 BTBD19 PTGS1 PTGR1 RBM20 NTN1 VASH1 EAF2 ITGA2 ITGB8 ROBO1 GRK3 ALDH6A1 ECM1 ARNT2 NR4A1 SNN AREL1 RTP4 DUSP23 RAMP3 INHBE WNT11 TSPAN13 PTCH1 FAM3C FAM107B GPATCH4 KRT18 WARS1 RP2 THSD1 ZDHHC14 LRTOMT HCRTR1 PLAT DECR1 TFPI2 ADH5 SCARA5 DPF1 ITGA10 ESM1 MARCHF3 ID3 IL7R SLC2A3 ATP8A2 NOX5 APOLD1 SLC39A10 EFHC1 ZFP36 FBLN5 BEX3 SLC9A9 GHR ARMCX2 OSBPL3 BCAT2 KLF4 MAGED1 OXTR RRP15 FAM110B TNIP1 CREG1 ANGPTL2 SLC22A17 EHHADH SMARCA2 LTA4H ALDH1L2 ST6GAL1 ERC2 NTRK2 NEK6 SLC4A7 ST3GAL4 SPRY1 NFKBIA LIMD2 DHCR7 MBOAT1 ACSF2 SLCO2B1 PLS3 MGLL PHYHD1 PLAC8 MRAP2 FOXP2 THBS3 FGF7 MANF GNPTAB TM6SF1 AQP9 RNPEP ID2 CCN5 LRRC8A PCDH12 TLE1 RND1 ADA PTAFR SLC4A11 RASSF4 F2RL1 CD40 CTDSPL TMEM38A MMP14 TSPAN18 NFATC4 TMEM37 SORBS2 SH3KBP1 TCAF1 SCN9A HMGCS1 APOBEC3B SSBP3 FSD1L FDFT1 NFKBIE DNAJB11 DHX58 DEPDC1B PROCR SRPX2 DGAT2 IL21R SEMA3C SNX10 RGS2 SELP PJA1 CELF2 CDC20B EHD3 CRYAB RGS16 IHH ECHDC2 VCAM1 EPB41L4A ARHGEF15 FLNB KANK4 ARMCX1 IDH1 FMOD COQ8A VLDLR IL1A CHRM4 CD44 SLC8A1 ZNF462 PKIG SERINC2 SPIRE2 RIPK2 OLFML2B TRIM34 CCL2 KCNJ2 COLQ CXCR4 CCDC8 LAPTM4B SELENBP1 CRISP2 EFHD2 SCN1A APOA1 RAPGEF2 DOK5 ZMYM3 OLFML3 RCAN1 MT1A SPRY4 CADPS2 CHST2 USH1C BIRC3 JADE1 NFKB2 PAK5 PCCA RASL12 MSX1 ETS1 LDOC1 GALNT16 KCNAB1 ANKS1B MALL PSAT1 TRIB1 MCAM SULT1A1 DYNC2LI1 ACOX2 CYP27A1 LSAMP MAFF IFI6 NNAT CD9 ACSL6 GJA1 CAV1 TC2N UBE2L6 DPYSL3 FNDC4 PROM1 HPCAL1 SYTL2 PLAU TCAF2 PLAUR LOXL2 ZC3H12A ZNF706 MYLK SOD2 LAMP5 SULT1B1 FCGR1A WNT5A TSPAN6 DMTN CLDN1 NPAS2 IGFBP5 DGKD NDRG2 GRK5 TSPAN5 LTC4S NT5E IL6 GLIPR2 FRMD4A FAM13C ABITRAM KCNJ15 OLR1 ID1 BHLHE40 IGF1R AJUBA TPPP3 CEACAM1 MEDAG CADM1 SLC46A2 FN1 FGD3 ADORA2B XDH NTS SYNM MAGED4B NTMT2 SMOX DYRK3 DDR2 MTMR10 SERPINA5 OSBPL11 WDR59 HMCN1 TTC21B UPK1B EFEMP1 ANKH MACF1 PCCB TNFRSF19 LBH MGARP IL33R CEBPD ZNF423 NEU1 CBLB SGCD AQP1 COL15A1 TXK SLC25A30 TRMT6 TMEM204 SLC31A1 DPYSL5 ENO3 IDS ACKR3 PAMR1 MYH7 NAV3 TBXAS1 TMCC3 CELF6 NUAK1 COL3A1 BEX2 SALL2 PRKAR2B ADAMTS4 OSTN FRMD6 TIMP3 LOXL4 OMD ANXA1 RUNDC3B SDCBP FSTL1 SLC1A3 DBI SLC20A2 CNKSR3 MYO1B SORD CYBRD1 C1QTNF5 ANXA8L1 PGF TCF4 IL31RA DBT JAG1 NFKBIZ HCAR1 FLRT3 ASB9 SEMA6D ITGAV TRH IGFBP3 CKMT1B ZBTB32 FBXL14 CBR1 CELF4 TRPV2 IARS1 RPIA SMAD9 JAKMIP2 SERPINB2 THSD7A SAMD9 ANKRD50 CCL24 WSCD1 TMEM187 CD274 ODC1 NHERF2 SPRED1 IRAK3 FUT1 C2CD4B SLCO4A1 GJA4 COQ10B EPHX2 ICAM1 CXCL2 GPR75 CYP27B1 GLI1 STK38L BGN HOXA3 FNDC5 TNS1 GPRC5B PLA2G15 PLCB4 TKFC ADAM19 TTC9B MEOX1 TBC1D16 IL4R NOCT ADSS1 LAP3 TM4SF18 MAP1LC3C RAB30 TNFAIP1 CXCL3 ALDOC HBEGF CYP51A1 PCED1B TF CMBL CSF1
Column: Table_7.XLSX-Table_S7_32_vs_12_hpi-Identifier
Caption: of all genes considered as DE in every comparison, see Supplementary Tables 4, 5, **7**  Differentially expressed genes (DEGs) mapped to Bos taurus at 32 hpi vs. 12 hpi comparison. Positive fold-change values indicate gene upregulation in infected BAEC at 32 hpi  Click here for additional data file

Genes (33): TNFRSF19 NFKBIZ ICAM1 ITGB8 CXCL3 IL1A ECM2 SELP NFKBIE ITGA10 SOD3 PLAUR CLDN1 CCL2 ITGA2 NFKBIA HBEGF FN1 SELE TNFRSF1B ITGA5 NOX5 MMP14 CXCL2 IL6 PLAT CCL24 NFKB2 TNFAIP1 ADAMTS1 MT1A EPAS1 THBS1
Column: fcimb-10-00218.nxml--Gene
Caption: Bos taurus differentially expressed genes (DEGs) at each time point studied are shown in **Table 1**  Gene description and fold change values of a selection of Bos taurus differentially expressed genes (DEGs) at each time point studiedNOX5SOD3SERPIN5EPAS1ECM2ADAMTS1aMT1AMMP14aITGA2aITGA5aITGA10aITGB8aCLD1SELESELPVCAM-1ICAM-1IL-1AIL-6CCL2CCL24CXCL2CXCL3PLAURPLATFN1aTHBS1MCSF-1VASH-1aHBEGFaTNFAIP1TNFRSF19TNFRSF1BNFKB2NFKBIANFKBIENFKBIZ

Genes (386): TNFAIP1 THBS1 F2RL1 GLB1 GLS GAS2 MYB ADORA2B ASRGL1 COTL1 MTFR2 SPDYA INHBE BGN KCNJ2 PAM LAMTOR1 ARID3A AXIN2 VLDLR TYMS LGR4 FABP5 THSD7A CH25H RBM20 IGF1R OSTN TGFBI EFHD2 C5AR2 ETS1 LSR TRIB3 SLC1A4 ITGA10 NAV3 PRSS54 CXCR4 SDCBP TRPC1 SPRED1 SLC39A10 PTGS1 C2CD4B NDRG2 ANKRD50 ERC2 ICAM3 PALD1 ID1 ADAM19 OXTR CFB AREL1 LAMP5 HDAC5 TBC1D16 ZBTB32 HDHD3 FRY CALCRL TP53I11 TAGLN CCNG1 CLDN1 STOML3 LTBP1 CHST2 SDC3 OLFML2B PDE7B RBP4 HCRTR1 PTAFR SNN SLC31A2 RPRM MSH2 FUT1 CYP3A5 RND1 NHERF2 HGF IL1A TNFAIP8 NTN1 LBH ENO3 SLC20A2 PAMR1 CELF2 IARS1 TNIP1 GJB3 CKMT1B GPX3 ANXA8L1 PAK5 DDIT4 LMCD1 FEZ1 CXCL2 ZNF706 DMTN COL1A1 TMEM151A M6PR PPP1R3C KANK2 IL21R PPP1R9A MT1A HLX FABP4 DYRK3 PTCH1 DNALI1 MALL IRAK3 RCAN1 APOLD1 CSPG4 SLC6A4 COL3A1 PIM2 DDAH2 MEIS3 PIK3CD RAD18 HEBP1 CYP51A1 FANCI CEBPD CD274 RABGGTA CHST1 ZC3H12A ABI3 STARD8 IL33R CEACAM1 CD302 ERO1A RAPGEF1 FAM107A CHAC1 ID3 NTNG2 CDH2 AOX1 EFEMP1 LDB2 FSTL1 ATP8A2 CACNA1G NPTX1 LYSET TBXAS1 SEMA7A UBE2C ACVR1C NT5E CDH23 TUFT1 DPYSL3 NFKBIZ HCAR1 SYT12 MDFI HMGCS1 ITGB7 CLSTN2 WDR59 CXCL3 PFKFB3 STK38L PRKAR2B ARNT2 MTUS1 DKK2 CD40 MAGED4B MRC2 GRIN3A DAAM1 MYLK GLI1 ITGA2 GNPTAB F2RL2 CTDSPL PDGFRA LY6G6C MTMR7 CSF1 ROBO1 PCDH12 NEU1 TM4SF18 CYB561A3 TC2N PKIG KCNJ16 MYC CCDC8 HMMR LOXL4 SLC22A17 GARIN1B DECR1 TRIM44 FBLN5 UCP2 NUAK1 FBP1 IGFBP5 DDB2 TMEM37 FLRT3 SEMA6D FN1 BCL2L1 CDKN1A CAMKMT FAM3C PRSS12 SMOC2 SLC1A3 NR4A1 TM4SF20 RAB20 AQP9 NPAS2 TEX2 SMAD9 ARHGAP45 DCK BAX MAGED1 FKBP11 FNDC4 LGALS3 CRYAB PROM1 GJA1 SLAMF8 ARHGEF15 CYP3A4 MOSPD2 MMP15 ZDHHC14 SH3KBP1 MRAP2 KANK4 DBT GRK3 MYO1B PLEKHF1 RUNDC3B TLR4 SCN3B GPR158 PLA2G15 ATP6V1E1 RRAGC WNT11 ID2 VEGFA SLC8A1 ENKUR PSRC1 TTC9B SLC25A30 CA5B TMEM26 CNKSR3 TXK TF CHRM4 ADAMTSL2 AQP1 GPRC5B SLC39A8 TMEM70 DPF1 RENBP TBX18 JAG1 TSPAN5 DKK3 ADAMTS1 SPRY1 ADAMTSL4 IL4R SNX10 ALPL QTMAN BEX2 DNASE2 SELE SRPX2 DDR2 EPAS1 HEY1 PARM1 MEDAG FAM110B SULT1B1 BSPRY CDKN3 FRMD4A SKIL FAM13C CBLB ANGPTL2 GMPR TPPP3 NLGN3 SOD2 SORBS2 EHD3 GLDC TANK RNF157 CD14 TCF4 AK4 RGS16 SPRY4 BHLHE40 CDK1 LDLRAP1 FCGR1A EMILIN2 SEMA3C MAP1LC3C KRT80 KCNJ15 PTX3 CD9 FGD3 SYTL2 LAP3 C1QTNF5 CSF2 ECM1 MX1 SECTM1 SAT2 RAMP3 CCDC3 LRRC2 FOSB BDKRB1 KRT18 SSBP3 HPCAL1 TPM2 NDRG1 IGFBP6 COL15A1 RPH3AL THSD1 GUSB PTGIS OSBPL11 TMEM150A ASS1 SLC6A9 FLNC ZP2 PTPRE TMBIM1 LDOC1 MAP3K8 CD46 PROCR PDCD4 CAMKK1 MYBL1 NEMP1 SGSH STOM P3H2 SLC4A1
Column: Table_5.XLSX-TableS5_Bos_taurus_DEGs_32_vs_C-Identifier
Caption: genes were not considered as DE since they failed to meet the fdr requisite (<0.0**5**)  Differentially expressed genes (DEGs) mapped to Bos taurus at 32hpi vs. C- comparison. Positive fold-change values indicate gene upregulation in infected BAEC at 32 hpi  Click here for additional data file

Genes (18): CCL24 IL6 NFKB2 CXCL2 IL1A PLAUR ADAMTS1 SELE ADAMTS4 PLAT ICAM1 THBS1 MT1A CCL2 FN1 GAPDH CXCL3 ACTB
Column: Table_1.DOC-0-Gene_Symbol
Caption: assembled genome, unpublished. The primers used to amplify the target genes are listed in **Supplementary Tables 1**  Primers used for RT-PCR validation of Bos taurus genes  Click here for additional data file

Genes (55): ITGB3 LTA4H SGK1 COLQ CFAP43 CD200 SOD3 CH25H PPP1R9A CHN1 FABP4 EPAS1 LGALS9 CA5B AASS RPRM ADAMTS1 MOSPD2 OMD TGFBR2 C5AR2 TSR1 NQO1 ST6GAL1 EHD3 FAM107A NOX5 HEBP1 GPX3 ADAMTSL2 FBP1 CFH ACSF2 SELENBP1 GPATCH4 SLC6A4 SERPINA5 USH1C ANXA1 UTP14A ARID3A DYNC2LI1 ECM2 PGF MMUT SEPTIN4 CXCL12 ASS1 COTL1 PGM5 ALDH6A1 NPTX1 GLDC LAP3 C1QTNF1
Column: Table_4.XLSX-Table_S4Bos_taurus_DEG_12_vs_C--Identifier
Caption: (<0.05). For a list of all genes considered as DE in every comparison, see **Supplementary Tables 4**  Differentially expressed genes (DEGs) mapped to Bos taurus at 12 hpi vs. C- comparison. Positive fold-change values indicate gene upregulation in infected BAEC at 12 hpi  Click here for additional data file

Paper: PMC7242738
